Paper: PMC4929757
Source: Rummagene, which extracts columns of genes from supplementary tables. Genes are given as human symbols even where the study used another organism, and not in the table's order.

Column: 12864_2016_2831_MOESM3_ESM.xlsx-SP1_F0_02_C5-Alternate_codon
Genes (16): GUCY2C, AGT, TGM2, TAT, DOCK11, GGT1, SERPINA1, SFXN1, GCA, FLVCR2, AGA, MPG, GLYAT, GLS, CAT, GGCT

Column: 12864_2016_2831_MOESM3_ESM.xlsx-SP1_subset_F0_02_C5-Alternate_codon
Genes (15): FLVCR2, CAT, AGA, SERPINA1, DOCK11, AGT, GLYAT, GUCY2C, GCG, GCA, GLS, GGT1, ITGA2B, TAT, MPG
